Paper: PMC7385583
Gene lists read by software from the paper's tables and supplementary files (Rummagene). Names were converted to human gene symbols, whatever the organism studied; row order is not kept.

Column: bsr-40-bsr20200218.nxml--Gene_name
Caption: since they were previously identified and could possibly be associated with CVDs including ATAAs (**Table 6**)  The selected predicted target genesABLIM1CCND2CRKLFNDC5HEY1MTMR4NFIAPPP1CBTJP1
Genes (9): MTMR4 ABLIM1 CRKL FNDC5 CCND2 NFIA PPP1CB HEY1 TJP1
